Paper: PMC7490858
Source: Rummagene, which extracts columns of genes from supplementary tables. Genes are given as human symbols even where the study used another organism, and not in the table's order.

Column: 40364_2020_Article_225.nxml--Regulator
Caption: by 3 major regulators, referred to as writers, erasers and readers. RCMTs, which include NOL1/NOP**2**  Summary of RNA m5C regulatorsWriterNUSN1NSUN4NUUN5NSUN3NSUN6DNMT2EraserTET2TET3ReaderYBX1
Genes (7): NSUN3, NSUN4, NSUN6, TET2, TET3, TRDMT1, YBX1
